Paper: PMC13809012
Gene lists read by software from the paper's tables and supplementary files (Rummagene). Names were converted to human gene symbols, whatever the organism studied; row order is not kept.

Column: v1.xml-Table_2-Gene_s
Genes (6): APC VHL PALB2 NF1 TP53 RET
